Source: Rummagene, which extracts columns of genes from supplementary tables. Genes are given as human symbols even where the study used another organism, and not in the table's order.

Genes (8): HNF4A ABCB11 GCKR CYP7A1 ABCB4 SERPINA1 ATP4A ABCG8
Column: 41467_2022_29931_MOESM4_ESM.xlsx-SD2-Supplementary_Data_2_Variant_prioritization_using_PAINTOR
Caption: To enhance the power for genetic discovery, we meta-analyzed the NIHR-RD/**1**  Supplementary Data 1-5

Genes (9): CYP7A1 ABCB11 HNF4A GCKR SULT2A1 ENPP7 SERPINA1 TMEM147 SCARB2
Column: 41467_2022_Article_29931.nxml--Unnamed_3
Caption: locus considering not only its strength of association but also functional annotation data (Fig. **2**)  Prioritized variants and genes within each of the eleven ICP genome-wide significant lociGeneGCKRABCG5/8ABCB11SCARB2ABCB1/4CYP7A1SERPINA1ENPP7TMEM147SULT2A1HNF4A

Genes (18): CCNG2 SCARB2 CCDC158 FAM47E CNOT6L CCNI SHROOM3 NUP54 ART3 NAAA SDAD1 STBD1 CXCL13 PPEF2 SOWAHB CXCL9 MRPL1 CXCL11
Column: 41467_2022_29931_MOESM6_ESM.xlsx-Figure_7c-Unnamed_1; 41467_2022_29931_MOESM6_ESM.xlsx-Figure_7c-Unnamed_2

Paper: PMC9385867
